Paper: PMC9666696
Gene lists read by software from the paper's tables and supplementary files (Rummagene). Names were converted to human gene symbols, whatever the organism studied; row order is not kept.

Column: Table_2.xlsx-Sheet1-Unnamed_1
Caption: Click here for additional data file
Genes (40): KDR CD44 PDPN DCN FAP CD163 CD79A FOXP3 CD8A ERG PECAM1 CD3G CDH5 TTR FGFBP2 COL1A2 CD3E GNLY CD79B CD7 COL6A1 MS4A1 VWF KLRF1 ENG ACTA2 CD68 IL7R S100A8 CD33 CD3D COL3A1 TF ICAM2 CD9 CSF1R CD4 CD14 ALB MZB1

Column: Table_3.xlsx-Sheet1-cuproptosis_related_genes
Caption: Click here for additional data file
Genes (13): DLD PDHB ATP7B DBT LIAS SLC31A1 FDX1 DLST GCSH LIPT1 ATP7A DLAT PDHA1

Column: Table_7.xlsx-Table_S7_DEGs_C1_C2-Unnamed_0
Caption: Click here for additional data file
Genes (163): AS3MT RNF169 FAT4 UGT2B17 CHST9 PCDHGB2 CCDC117 ABCB11 HNF1A SHPRH TBC1D14 GLS2 SLC18A2 TOP3B FAM169A MATR3 ZBED6 PALM2AKAP2 SOX6 TTPA GPR146 FRRS1 RUSF1 SLC2A12 LPCAT3 CCNK FAM13C SMARCC2 PCDHAC2 CSRNP3 MYO18A ILK ATP7B SH3BP5 GALNT4 SMC4 PCDHGB7 DNAJC14 HERC3 MALL OPN3 SLCO1B1 NFAT5 HMCN1 PCDHGB5 SLC3A1 DYNC1LI2 NHSL2 ACE2 IDH3A MFAP3 ARL2BP POM121 RAB43 RAVER1 ASAP2 POMK OIT3 BCKDHA MPDZ DSG1 ZNF337 UGT1A4 PCSK6 USP18 CYP39A1 LGR5 USP34 ADRA1A SMG6 TIMP3 ACER2 ZRANB1 SLC31A2 TSTD2 AASS RTEL1 RAPH1 UGT1A6 SLC25A15 RBL2 NBPF26 UGT2A3 PLEKHA7 NT5C2 VGLL4 APAF1 GPR75 PDXP SMAD1 ADAM17 DLG5 CYP1A2 RAB11FIP1 CYP51A1 ZNF770 CPED1 EBLN2 BHLHA15 KBTBD4 RECQL MBOAT1 SOWAHB OTC SLC4A4 PCDHGC3 DBH NCR3LG1 PCDHGA9 MGAT2 RAB23 UGT1A9 GYS2 IGF2BP3 MIA2 STAG1 LEPR ZNRF3 HSPG2 ZNF699 MAB21L3 NOMO2 CRYBG3 ARHGAP20 NNAT ACADM RGS7BP DENND4C ZNF366 HMG20A METTL24 ADGRA2 PCDHGA12 XAF1 IPPK ABCA8 TENM2 ITGB3 UGT1A3 EVC MICAL3 BCL9L ITGB1 NRIP1 UGT1A1 FBXO11 ZNF23 SEC24C NID2 ROS1 ACAD11 CYB5D1 TXNDC5 LRRC8E PRG4 MROH2A CASTOR2 INHBC NOMO3 KLHL11 GTF2I CYP3A4 SULT1B1
